Paper: PMC9065016
Source: Rummagene, which extracts columns of genes from supplementary tables. Genes are given as human symbols even where the study used another organism, and not in the table's order.

Column: 41467_2022_29792_MOESM4_ESM.xlsx-Supplementary_Data_2-UCSC_RefGene_Name
Caption: CpG near STK40 to −21.5 for a CpG not in vicinity of any gene (**Supplementary Data 2**)  Supplementary Data 1-23
Genes (565): SLIT1, AGAP2, SETD1B, VPS25, LONRF1, MYOM2, POLK, GALNT2, ABCB11, TMEM273, CDHR2, VARS1, WRAP73, KIAA0513, TXK, XYLT1, GNG12, TM4SF1, SH2B2, SMAD3, NXN, IRS2, B4GALT5, LMNB2, TRPV2, RAB20, PIEZO1, PDCD1, DYNC1LI2, OR51A7, MNDA, RBM20, PAG1, AHDC1, RHO, ARPP19, RALA, SCAF8, JAK3, P4HA3, EHD1, SH3PXD2A, SEMA3C, GET4, TBC1D4, ITGB8, PIK3CD, SAMM50, NEURL3, CLIC1, IL2RA, ANXA1, NFKBIE, GAPDH, NACC2, NOTCH4, CLMP, XXYLT1, TRMT44, KIF7, MFHAS1, CAP2, ABCA3, OR52K1, TXNIP, CELF1, FOXK2, CREB3L1, CORO7, JADE2, DAPK2, SUGCT, PLBD1, AKAP1, TOLLIP, SLC25A10, ITGA11, PLCH1, BCL9L, ZMIZ1, DNAJC6, TENT5B, IL1A, LIPC, SDK1, ATG16L2, FRMD4A, BCL3, ZNF689, XKR5, PIM3, NPDC1, OR10P1, IDH2, ZNRF1, ANXA4, FOS, REM2, ALPK3, DAB2IP, E2F1, RETREG1, ACSL1, SNX22, MBL2, BICDL1, KLHL18, DIPK1A, MACF1, RALGDS, ALDH2, GRK5, MAST2, AIM2, SLC29A3, INHBC, CLC, CACNA2D3, DMRT1, ARHGEF26, SLC9A1, MDGA2, NFE2, PHGDH, ZBTB7B, LPCAT1, GSTO1, VAC14, TIGIT, PDZD8, RIN2, LAPTM4A, HOXA9, SIM1, INPP5E, HS6ST1, MUS81, KRTAP2-4, LIME1, TNFRSF4, COX19, DCAF5, SCAND3, CEBPE, FCGBP, IGFBP6, TNFSF10, MYO5C, PSTPIP1, BAHD1, SFT2D3, MAML2, PIM1, SLC10A6, ADM5, FURIN, DKK4, CCDC88C, HTRA1, NUP93, ACSS3, NPFFR1, ANGPT4, PACSIN1, ADCY7, ARSG, ITGAE, SUCLG2, DEDD2, ANKS3, LAG3, EFCAB11, KXD1, PITPNM2, ARID5A, IGFBP7, PPP1R15A, PIP4K2A, SLC35D1, BLK, SORL1, RASSF4, CAB39L, TRIM15, OSM, PLEK2, ZNFX1, CEACAM4, WASF2, EPS15, STAT5B, MCM2, TRAM2, ROPN1L, TNRC18, ACAP3, SBF1, UFM1, A2ML1, ABHD18, PPBP, SECTM1, TRIM71, SLC38A12, TRIB1, DCSTAMP, DUSP16, BIN2, SSR3, CLNK, CAPN5, TRIM40, RFTN1, FOXJ3, CLYBL, MAMDC2, DENND4B, TNS3, HIVEP1, CPNE2, REG1B, ANKFY1, ARL15, SLC43A2, SH3PXD2B, MGAT5, SLC6A9, VMP1, MLLT3, SND1, SLC27A1, PTCD2, ANKRD33B, TBC1D24, STING1, GLIS1, EML2, UBR2, HAPLN3, ELMO1, HK2, EDN2, ERC2, STAT5A, CLEC16A, CBLN3, TRAF1, SLAIN2, RALB, STC2, TRAPPC3, MAP1A, MAML3, SEMA5A, GFI1, SRF, DPEP2, GARRE1, HCLS1, BCL2, F12, LOXL1, GPRIN3, CALHM1, PRKAR2A, ARHGAP27, CCDC57, STK40, AHRR, RIN3, IFITM1, EMC1, B3GNT7, ATL3, HBEGF, NHERF1, SYTL3, PGLYRP4, C12orf43, SEL1L, SAMD14, CFAP45, RASA3, PLSCR1, TNS1, SLC39A1, ZNF469, EBF1, MYCBP2, TCN1, PPIF, HRC, INPP5B, ADCY3, STK39, NOD2, SDF2L1, EP400, NMNAT3, SELPLG, ETS1, ATP6V1B2, NECTIN4, TNFRSF1B, CZIB, LRIG1, SLC20A1, SUCLG1, LOXL2, ARIH2, CHSY1, FCSK, HSD17B8, S100A2, BIK, SLC43A1, ZCCHC14, CLEC1A, TRPV3, RAD51AP2, NOP58, CNP, RBM26, BMAL2, ASH1L, TLCD5, TTYH3, RPS9, FLOT1, CLEC3B, H2BC11, MPO, SUB1, CHST11, PIK3CA, MAP3K5, PRORP, CSF2, SHROOM3, P4HB, AMBRA1, CEP135, DISP2, PNP, TGIF2, MOB3A, TRERF1, KIF21B, NID1, SLC7A1, TP73, SEMA4B, KLHL33, VASP, UBIAD1, KRT85, XPO6, FSD2, RAPGEF1, FBLN5, ZDHHC17, UBE2L6, POU2F2, STOML1, CNPY3, KLF13, COL24A1, CHN2, SLC11A1, EBF4, IGF1R, PXDN, STK32B, EAF2, TACC3, SLC45A4, MYO1E, DNASE1L3, RNF145, CXCR1, MARK4, ZFYVE21, ITPK1, NFE2L1, GPR68, SERINC2, CD93, TSPAN18, OXER1, HS3ST5, SPARC, CFAP20, CDC42BPB, NUP37, SLC2A1, IKBKB, ALK, LGALS3BP, SKI, INPP5A, CHD2, C1orf21, ETV6, GZMB, POR, DHCR24, SIK3, RASGEF1A, CACUL1, LARP4B, CARS2, VPS52, DAB1, ATPAF2, EMSY, TMEM63A, BMPR1A, SFXN3, ZC3H11A, BSN, ATXN2, RUNX3, BAHCC1, KIAA0319L, SAMD12, PFKFB3, DNAJB6, RNF217, RNASE13, CGAS, LRRK1, FITM1, ACTB, MAML1, TTC7B, AXIN2, ZFR2, SLC4A1, ADORA2A, PURA, FAM13A, UPF1, SYNJ2, PCED1B, NFE2L3, DCPS, TRIM8, FAM53B, TK2, CPNE6, COL5A1, SBNO2, RAMP1, WBP1L, F2RL3, HTT, NCAPH, TBC1D1, GPR15, PRDM11, MICOS10, POLR3GL, TSGA13, MDN1, HDAC4, TUBA1B, TCEA3, FOSL2, MSS51, ZC3H12D, PPP2R5B, WDR64, FAM107B, MRTFA, USP22, DUSP5, NBEAL2, IRF8, DENND3, CFAP65, SLC35B4, STX18, ANKRD45, ZFR, RARA, CPSF4L, ANP32B, SLC7A11, BCAT1, CDO1, SLC7A5, ANK1, TBCD, CBX6, FGFBP2, CAMP, ZNF521, SPIRE2, ARID5B, PLXDC2, DNAAF5, ABCC2, ARID3A, PACS1, GOLIM4, MTHFD1L, HGSNAT, HOXA7, ITPKB, TM4SF4, NMNAT2, HDC, SATB1, PRICKLE2, LRRN4, PHACTR1, PPP1R10, CDH13, VIM, NMUR1, CDH5, GALNT10, ANKRD11, NTAN1, RBM47, EBF3, BORCS5, JAK1, SCFD2, RCAN2, MYO1G, RPRD1B, TMX1, UBE2D1, STON2, WNT5B, SYNPO, SLC33A1, PNPO, NOCT, JARID2, COQ8A, ZNRF2, SOCS3, NEDD9, SERINC5, EGFR, WNT10A, NPR3, BCL2L10, SP2, DYNC2I1, SPEG, PDZK1IP1, PPARGC1B, EPHA4, STON1-GTF2A1L, VWA3B, SEC14L3, MTA1, BHLHE40, NOTCH1, ZNF687, MAN2A2, MLLT1

Column: 41467_2022_29792_MOESM4_ESM.xlsx-Supplementary_Data_4-UCSC_RefGene_Name_y
Caption: CpG near STK40 to −21.5 for a CpG not in vicinity of any gene (**Supplementary Data 2**)  Supplementary Data 1-23
Genes (24): MAST2, IL2RA, ZMIZ1, CCDC177, AHRR, MLLT3, ITGAX, TRERF1, PHACTR1, SEMA4B, PIP4K2A, GNG12, F2RL3, PIK3CD, CORO7, PPP1R15A, EBF3, ULK1, ARHGAP15, GPR68, GALNT10, C19orf18, ETV6, HDAC4

Column: 41467_2022_29792_MOESM4_ESM.xlsx-Supplementary_Data_18-1511_CRP_assoc_loci
Caption: CpG near STK40 to −21.5 for a CpG not in vicinity of any gene (**Supplementary Data 2**)  Supplementary Data 1-23
Genes (158): NFYA, FOXP2, SMARCA4, MXI1, GATA3, IRF3, E2F4, TFAP2A, BRF2, ATF2, BRCA1, ZZZ3, CHD1, ZNF143, BACH1, BHLHE40, ATF1, NR2F2, NFATC1, THAP1, CTBP2, FOXA2, TAL1, TFAP2C, ARID3A, SMARCC1, CEBPD, ZBTB33, IKZF1, FOSL2, CBX3, TRIM28, HDAC1, FOS, TAF1, TCF7L2, POLR3A, WRNIP1, PRDM1, MBD4, CHD2, POLR2A, MEF2C, STAT1, POLR3G, MEF2A, MAFF, MAX, ETS1, PAX5, JUN, KDM5B, FOXA1, FOXM1, NRF1, GTF2B, UBTF, POU2F2, SMARCB1, RXRA, HNF4G, GATA2, E2F6, EZH2, NFIC, MAFK, NR3C1, TAF7, PML, ELF1, SP1, E2F1, ZEB1, KDM5A, TEAD4, ESRRA, NELFE, ZBTB7A, TBL1XR1, ZNF217, BATF, FOSL1, NFYB, RFX5, TBP, GABPA, NANOG, ESR1, RCOR1, ELK4, STAT5A, JUNB, NR2C2, SUPT20H, SMC3, HDAC6, USF2, SMARCC2, MTA3, IRF1, SPI1, EGR1, SIRT6, CTCF, GATA1, SREBF1, ATF3, NFE2, CCNT2, CEBPB, HDAC8, ZNF274, ELK1, SP4, TCF3, GTF3C2, JUND, MAZ, STAT3, SRF, ZKSCAN1, STAT2, BCL11A, HSF1, PHF8, PPARGC1A, HDAC2, PBX3, TCF12, SIN3A, HMGN3, SETDB1, CTCFL, SP2, USF1, SAP30, BCLAF1, EBF1, BDP1, POU5F1, YY1, CREB1, BRF1, RAD21, GTF2F1, RBBP5, ZNF263, MYC, IRF4, REST, SUZ12, HNF4A, BCL3, SIX5, MYBL2, EP300, RUNX3, RELA
